Paper: PMC3260094
Source: Rummagene, which extracts columns of genes from supplementary tables. Genes are given as human symbols even where the study used another organism, and not in the table's order.

Column: 1471-2350-12-174.nxml--Unnamed_0
Caption: that were the most significant were equivalent in their association with PTD: G-A-G at rs6434322-rs10165260-rs**7**  Significant genes when maternal and fetal alleles are combinedIGFBP3GSTP1COL5A1COL5A2MTHFD1PLGMMP8IL10RASLC23A1PON1G0S2IL1ATFPISERPINH1TREM1SLC6A4HSPA6IL10RB
Genes (18): HSPA6 IGFBP3 SLC23A1 PON1 SLC6A4 IL10RB COL5A1 PLG G0S2 IL1A IL10RA COL5A2 MTHFD1 SERPINH1 TREM1 GSTP1 MMP8 TFPI

Column: 1471-2350-12-174-S1.DOC-0-Gene
Caption: (MAF) calculations and additional analyses were performed using HAPLIN http://www.uib.no/smis/gjessing/genetics/software/haplin/[22,29,30]. Of the selected SNPs, **1**  Additional file 1Table S1 Single-nucleotide polymorphisms and genes examined. Table showing which single-nucleotide polymorphisms and genes that have been examined in the study  Click here for file
Genes (151): TFPI MTRR NFKBIA IL6 CRP CD14 CCL8 TLR2 UGT1A1 PLAU IL6R PGRMC2 CCL2 SELP F3 CYP1A1 CRHR1 IGFBP3 CRHBP IL2 F7 COL1A1 MMP2 IFNG DEFA3 COL5A1 CADM4 NOD2 F2R PTGFR PLG TLR4 IL1B IL5 NR3C1 CCL3 HSPA4 PLEKHG6 TIMP3 HSPA1L NFKB2 FAS PLA2G4A PAFAH1B2 ACE IL1R1 MMP1 CBS CYP2D6 IL1RN SERPINH1 PON2 SERPINE1 TNFRSF1A CYP19A1 TIMP4 IL2RA MMP8 IL15 HSPA14 PTCRA FASLG NFKB1 TWF2 MTR SHE TSHR PLAUR IL10RB IL10 NAT2 MTHFD1 UGT1A3 SMCR8 CTLA4 HSPA6 CRH PON1 IL10RA HSD17B7 COL5A2 PTGES NOS3 SLC23A1 GSTP1 COL3A1 TOMM22 SLC35B2 IL18 AP3M2 IGF1 CNPY3 TEX12 F2RL1 POMC ADRB2 ATG9B ADH1C PTPN22 TREM1 HSD11B1 TNFRSF1B SPPL2C SHMT1 LTA PTGS1 PTGER3 PAFAH1B1 CRHR2 EPHX2 SLC6A4 KL IL1A EPHX1 AKAP5 CBY1 TLR3 NFKBIB MBL2 MTHFR IL4R HSPA1A F2 MMP3 DHFR KCNH6 VEGFA IL13 NFKBIE MMP9 G0S2 PTGER2 IL2RB TCN2 F2RL3 SCGB1A1 ADH1B PGR CXCL8 IL1R2 SCNN1A PTGS2 F10 F5 PLAT COL1A2 TRAF2 EDN2 IL1RAP IL4 NAT1
